Paper: PMC9374788
Gene lists read by software from the paper's tables and supplementary files (Rummagene). Names were converted to human gene symbols, whatever the organism studied; row order is not kept.

Column: 795_2022_Article_324.nxml--Antigen
Caption: Pancreaticoduodenectomy specimens were obtained that were originally prepared from **1**  Antigens used for immunohistochemical studyCytokeratin 7Cytokeratin 20MUC2MUC5ACMUC6CDX2CD10Chromogranin ASynaptophysinCD56INSM1SSTR2p53p16RetinoblastomaKi-67MLH1PMS2MSH2MSH6
Genes (12): MLH1 NCAM1 MUC2 INSM1 MME CDX2 MSH6 MUC6 MUC5AC MSH2 SSTR2 PMS2
